Paper: PMC12509346
Source: Rummagene, which extracts columns of genes from supplementary tables. Genes are given as human symbols even where the study used another organism, and not in the table's order.

Column: 12929_2025_1181_MOESM2_ESM.xlsx-PTP_siRNA_Screen-Unnamed_2
Genes (35): PTP4A2, PTPRB, PTPN6, DUSP11, DUSP12, PTPRZ1, HACD2, DUSP14, PTPRS, PTPRU, PTPN21, DUSP7, STYXL1, PTPRM, DUSP16, PTPN3, PTPN11, PTPN23, PTPN13, PTPN4, DUSP23, PTPA, PTPRK, PTPRN2, DUSP10, PTPN1, PTPN14, PTPRR, PTP4A1, PTPN2, DUSP21, PTEN, PTPN9, PTPN12, DUSP5

Column: 12929_2025_1181_MOESM2_ESM.xlsx-PTP_siRNA_Screen-Unnamed_7
Genes (9): PTPRK, PTPRM, PTPRU, PTPRZ1, PTPRR, STYXL1, PTPRS, PTPRB, PTPRN2
